Paper: PMC3792182
Source: Rummagene, which extracts columns of genes from supplementary tables. Genes are given as human symbols even where the study used another organism, and not in the table's order.

Column: peerj-01-177-s012.xlsx-all_drug_csv-Pharmacogenetics; peerj-01-177-s013.xlsx-all_drug_csv-Pharmacogenetics
Caption: in File S6 and Fig. S4. A longer, more inclusive list is shown in **File S7**  Variants discovered by the Illumina CLIA WGS pipeline to have pharmacogenomic significance were evaluated using less conservative prioritization requirementsLess stringent pharmacogenomic variant prioritization was performed by first importing variants called by the Illumina CLIA WGS sequencing and bioinformatics pipeline into the Omicia Opal cloud based variant prioritization platform version 1.5.0. Variants were then filtered only by activating the “Drugs and Pharmacology” track in Opal  Click here for additional data file
Genes (33): CYP2C9, CHAT, CYP2A6, CETP, ACE, PTGS1, OGG1, CYP8B1, NAT2, TBXAS1, CYP11B2, POR, CYP3A43, CYP2C19, NQO1, CYP11B1, CYP4F11, CYP39A1, CYP7B1, CYP21A2, DPYD, CYP2A7, CYP4F12, ABCA1, CYP3A7, CYP4B1, CYP4F2, CYP2B6, G6PD, CYP4F8, CYP2C8, ALDH1B1, NBN

Column: peerj-01-177-s010.xlsx-all_omim_evidence_csv-Gene
Caption: were required only to have supporting evidence within the OMIM database, is shown in **File S5**  Less stringent variant prioritization was performed on all variants discovered by the Illumina CLIA WGS pipeline using the Omicia Opal version 1.5.0 platformA more inclusive set of variants was derived by performing less stringent prioritization on all genomic variants. Variants called by the Illumina CLIA WGS and bioinformatics pipeline were imported into the Omicia Opal clinical variant annotation and prioritization platform. Variants were then prioritized by only requiring each variant to have supporting evidence in OMIM  Click here for additional data file
Genes (69): NQO1, CHIT1, AKAP10, CASP8, HNMT, ALAD, LHB, XRCC3, ERBB2, CFTR, GMPR, EPHX1, FBN2, ABCC11, CFB, DNAH11, TRAPPC9, NLRP1, LEPR, POMT1, LRP8, ITGB3, TP53, LOXL1, IRS2, FRZB, SLC6A20, TIRAP, CDKN1A, TAP1, SP110, ABCC6, TAS2R38, CFH, STOX1, ADAMTS13, FGFR4, SLC30A8, MBL2, CILP, ACADS, PON1, OCA2, KLKB1, BLMH, MTRR, DNASE1, RP1, TLR5, CYP2C9, RPGRIP1, MTHFD1, COMT, GUCY2D, TYR, MTHFR, HEXB, TPCN2, SDC3, HPS4, FSHR, BANK1, ABCA1, BDNF, BCAM, FCGR3A, RNASEL, FAAH, NAT2

Column: peerj-01-177-s008.xlsx-all_omim_evidence_point7_omicia-Gene
Caption: by the AssureRx Health, Inc. annotation and analysis pipeline. Prioritized variants are shown in **File S4**  Variant prioritization was performed on all variants discovered by the Illumina CLIA WGS pipeline using the Omicia Opal version 1.5.0 platformVariants were imported into the Omicia Opal cloud based clinical annotation and variant prioritization platform, and subsequently prioritized by requiring each variant to have prior evidence in OMIM and by additionally requiring each variant to be scored as having an Omicia Score of greater than 0.7  Click here for additional data file
Genes (15): FGFR4, BDNF, SLC6A20, OCA2, MTHFR, HNMT, LRP8, ACADS, ABCC11, EPHX1, NQO1, TYR, DNAH11, MBL2, FRZB

Column: peerj-01-177-s011.xlsx-all_drug_with_evidence_csv-Gene
Caption: supporting databases (i.e., OMIM, HGMD, PharmGKB, LSDB and GWAS). Prioritized variants are shown in **File S6**  Variants discovered by the Illumina CLIA WGS pipeline to have pharmacogenomic significance were evaluated and prioritized using the Omicia Opal version 1.5.0 platformPharmacogenomic variant prioritization was performed by importing all variants called by the Illumina CLIA WGS and bioinformatics pipeline into the Omicia Opal cloud based variant prioritization platform. Variants were filtered by activating the “Drugs and Pharmacology” track in Opal, and further filtered to those that also had prior evidence in a variety of supporting databases, including: OMIM, HGMD, PharmGKB, LSDB and GWAS  Click here for additional data file
Genes (14): NBN, CYP3A7, CYP2B6, NQO1, CYP4F12, ABCA1, OGG1, CYP2C9, CETP, NAT2, CYP2C19, DPYD, CYP4F2, CYP11B2

Column: peerj-01-177-s015.xlsx-AdditionalFile_ACMGrecommendedG-Unnamed_0
Caption: American College of Medical Genetics (Green et al., 2013). These results are shown in **File S10**  57 genes recommended by the ACMG as candidates for returning results were analyzed and annotated by the Omicia Opal systemOnly two variants, one in CACNA1S and one in MYLK, were interpreted as being of putative interest but not rising to the level of “pathogenicity”  Click here for additional data file
Genes (22): MUTYH, PCSK9, MSH6, FBN1, MYH11, LDLR, RYR2, APOB, APC, MEN1, TNNI3, BRCA2, TGFBR2, COL3A1, CACNA1S, RET, TP53, MYLK, BRCA1, SDHD, MLH1, PMS2

Column: peerj-01-177-s006.xlsx-120826_GenesOnly-Gene
Caption: October 2012, which included the clinical evaluation of 344 genes (see Files S2 and **S3**)  The 344 gene list analyzed by Illumina as part of the Understand your Genome Symposium in 2012  Click here for additional data file
Genes (342): PJVK, NEFL, IDUA, SLC25A20, COCH, ACTC1, PCCA, MYO1A, GUSB, RDH12, PRKN, PSEN1, CLN3, LITAF, SLC26A4, USH2A, SLC3A1, MCEE, NLRP3, PCCB, AKAP9, MYO6, RAB7A, TTN, SGCG, GATM, TPM1, NR2E3, GJB2, ARG1, FIG4, DSC2, COL5A1, JAG1, NAGA, NEXN, FANCA, RYR2, GPSM2, CACNA1C, BRCA2, PROS1, DMD, GAMT, KCNJ11, JUP, POMT1, HEXA, HADHB, SLX4, HSPB1, EYA4, IVD, MED25, ASAH1, TMC1, MMADHC, MCCC1, BTD, SLC7A9, GLB1, FANCI, FAH, HSPB8, BCKDHB, MYO7A, TNNT2, ANO5, MYL2, MYOT, MLH1, CHMP2B, CDH1, AGA, NDRG1, ABCC9, CNGA1, ROM1, DYSF, LHFPL5, SGCA, GAA, GALC, KCNE2, PRPH2, GLA, ACADS, PRPF31, RAG2, SUMF1, TNNI3, NHLRC1, WHRN, GDAP1, EPB42, SCN3B, ARSA, SLC26A5, SH3TC2, PMP22, TAT, GUCA1B, NAGLU, SETX, USH1C, RP1, LAMP2, MMUT, COL1A2, SOD1, ACADL, HBB, SGCD, BRIP1, MLH3, PKD2, TRIM32, ACVRL1, CLDN14, MFSD8, TECTA, POU3F4, PMS1, SERPINA1, APC, KCNE3, MYL3, PHOX2B, RET, HADHA, ELOVL4, SBF2, APP, F11, DSG2, MYO15A, FKTN, RP2, CDK4, FUCA1, SNTA1, TRPV4, MYH7, KLHL7, ATP7B, FANCC, MPZ, PROC, CNGB1, CLN6, HGSNAT, F2, LIPA, ASPA, TMEM43, CFTR, GNPTG, MAT1A, ELP1, PCSK9, MFN2, CTSA, TPP1, DBT, PDE6B, MAPT, PRPS1, GRXCR1, MYBPC3, PINK1, SPTB, CRX, PKP2, ANK2, TCAP, SNCA, GJB6, HJV, CERKL, VAPB, CAV3, MSH2, MMAB, SEMA4A, IGHMBP2, AARS1, GPD1L, SGSH, SPTA1, BCKDHA, GNPTAB, KIF1B, SLC17A5, KCNE1, SERPINE1, RPE65, ADA, COL6A1, TNNC1, SLC40A1, NF2, POMGNT1, KCNQ1, SMPD1, PALB2, SCN1B, COL6A3, SCN5A, SLC22A5, ACTN2, RDX, CYP27A1, CPT2, UBA1, TP53, TPO, EYS, FANCM, ANK1, MPI, UGT1A1, ALS2, STK11, POU4F3, BSND, LRTOMT, GALK1, PAX8, PRKAG2, COL3A1, NPC1, SLC16A1, FANCE, LDB3, GJB3, TTR, FGD4, MANBA, CACNB2, LDLR, DHCR7, MERTK, MYO3A, LRAT, PRPF3, NF1, SIX1, COL5A2, HNF1A, MARVELD2, TSHR, OTOF, RGR, BRCA1, CTNS, PLN, PHYH, PEX7, GNS, PKHD1, FANCF, G6PD, MTMR2, NLRP12, COL6A2, F5, VCL, OPA3, CTF1, TJP2, TMIE, SGCB, PSEN2, PAH, ESRRB, CPS1, WFS1, TULP1, FANCB, DSP, PRPF8, NRL, F7, GM2A, PPT1, EGR2, SLC25A13, GRN, HAMP, BEST1, IYD, MMAA, SMAD4, TMPRSS3, KCNJ2, ACADVL, CA4, PLOD1, GALT, NPC2, DES, RBM20, RAG1, ARSB, SAG, CAPN3, ASS1, PDE6A, ABCA4, CRB1, MCCC2, SERPINC1, OTC, GCK, PCDH15, COL11A2, GALNS, SCN4B, MYOZ2, MYH14, ABCC8, ADAMTS2, MSH6, CHEK2, FANCD2, RHO, FANCG, APOB, SLC17A8, DTNA, ENG, HFE, LRRK2, MYH9, GCDH, LOXHD1, CDH23, RAD51C, MEFV, ACADM, HEXB, HPD
